Paper: PMC4398972
Gene lists read by software from the paper's tables and supplementary files (Rummagene). Names were converted to human gene symbols, whatever the organism studied; row order is not kept.

Column: mmc2.xlsx-Polymorphic_L1-Gene
Caption: ∼210 polymorphic L1-Ta insertions absent from the reference genome, per individual (Tables S1 and **S2**)  Table S2. Polymorphic and Somatic L1 Insertions Detected by Bulk and Single-Cell RC-Seq, Respectively, Related to Figures 2, 3, 4, and 7“Polymorphic L1” tab details polymorphic L1s detected by bulk RC-seq. “Sense start” and “Sense stop” refer to the start and stop positions of an RC-seq read contig arranged in sense to the genome. “Antisense start” and “Antisense stop” refer to a cluster arranged antisense to the genome. RC-seq read counts are provided for each sample. Examples with sense and antisense RC-seq clusters depict simultaneous 5′/3′ detection of an insertion. “Donor sense” records the retrotransposon consensus start position (base 0) of sense insertions (negative values or 0) or the stop position of antisense insertions (positive values). “Donor antisense” records the retrotransposon consensus stop position of sense insertions (positive values) or the start position of antisense insertions (negative values or 0). “Polymorphic L1 PCR” tab details 12 heterozygous polymorphic L1 insertions detected at their 3′ L1-genome junction by single-cell RC-seq and tested by PCR for amplification of the corresponding 5′ L1-genome junction in 100 neurons (see Extended Experimental Procedures). “Somatic L1” tab provides single-cell RC-seq results for all hippocampal neurons, hippocampal glia, and cortical neurons presented. Columns are labeled similar to the “Polymorphic L1” tab, with single-cell RC-seq read counts provided here. A large (>50 MB) table detailing hippocampus and liver somatic L1 insertions is available on request. “Somatic L1 PCR” tab provides detailed information for somatic L1 insertions detected by single-cell RC-seq and characterized by PCR and sequencing. Information provided by validation sequencing is highlighted in green. Characterization includes the capillary sequences of confirmed somatic insertions, TSD sizes, the L1 endonuclease recognition motif and the start position of truncated insertions
Genes (96): ADAMTS12, ADRA1B, AGBL4, ANO3, API5, APOLD1, ARHGAP24, ARHGAP31, AUTS2, BHLHE40, CALCRL, CDH4, CHODL, COLGALT2, CRYZ, CSMD1, CTNND2, DCC, DGKH, DLG2, DNER, EFCAB5, EPHA5, ERBB4, ERC2, ERI3, FBXO33, FER, FHIT, FNIP2, FSTL4, GLCCI1, GMDS, GPHN, GPR158, GRM5, HIVEP3, IFNAR2, IL1RAPL1, IL21R, IMMP2L, KIAA1549L, KIF13B, KIF16B, KLHL3, KMT2C, KSR2, LAMA1, LHFPL3, LRP1B, LRRIQ1, MAP3K9, MCC, MECOM, MED12L, MGMT, MIPOL1, MYLK, NEDD4, NRCAM, OCA2, PDE11A, PHACTR1, PLD5, PNPLA3, PRIM2, PRKCA, PRKG1, PRKN, RALYL, RBFOX1, RCAN2, RIGI, ROBO1, RORA, RTL4, RYR3, SCN5A, SEMA6D, SLC10A7, SLC26A3, SYT1, TBC1D1, TDRD5, THADA, TMLHE, TRDN, TRMO, TTC28, UBE3D, UNC5D, VPS13C, WDPCP, XPC, ZDHHC14, ZFPM2

Column: mmc2.xlsx-Somatic_L1-Gene
Genes (1322): A1CF, ABAT, ABCA13, ABCA8, ABCB7, ABCD3, ABHD2, ABL1, ABO, ACAP2, ACBD6, ACSS3, ADAM2, ADAM32, ADAMTS12, ADAMTS2, ADAMTS3, ADAMTSL1, ADAMTSL3, ADCK1, ADD3, ADGB, ADGRE3, ADGRG4, ADGRL2, ADGRL3, ADK, AFF2, AFG2A, AGAP1, AGBL1, AGBL3, AGBL4, AGFG1, AGMO, AHDC1, AHI1, AKAIN1, AKAP13, AKAP6, AKAP9, ALDH1A2, ALG9, ALK, AMBRA1, AMELX, AMN1, ANAPC10, ANK2, ANKRD12, ANKRD17, ANKS1A, ANKS1B, ANKUB1, ANO6, AOAH, AOX1, AP2B1, AP3B1, APBA2, APBB1IP, APBB2, APP, AR, ARAP2, ARHGAP18, ARHGAP21, ARHGAP22, ARHGAP26, ARHGAP42, ARHGEF33, ARID1B, ARID2, ARID5B, ARL15, ARMC3, ARMC8, ARMCX4, ARPP21, ASAP1, ASCC2, ASCC3, ASIC2, ASPH, ASTN2, ASXL3, ATAD2B, ATAD5, ATF6B, ATF7, ATG10, ATG14, ATG4C, ATOSA, ATP2B2, ATP6V0D2, ATP6V1H, ATP8A1, ATP8A2, ATP8B4, ATRNL1, ATRX, ATXN7, AXDND1, B3GALT1, BACH2, BAGE5, BAIAP2L1, BANK1, BAZ2B, BBS9, BCAS3, BCL2, BCL9, BDP1, BEAN1, BEND6, BICD1, BICRA, BIRC6, BLK, BLNK, BLVRA, BLZF1, BMP2, BMP2K, BMPR2, BNC2, BRINP3, BRIP1, BRWD1, BRWD3, BTBD9, BTC, BTN2A2, BTRC, C11orf65, C12orf42, C1GALT1, C1QTNF7, C2orf76, C3orf70, C4BPA, C5, C8orf34, C9, CA13, CAB39L, CACHD1, CACNA2D1, CACNA2D3, CACNB2, CACNB4, CADM1, CADM2, CADPS2, CALD1, CAMK2D, CAMSAP1, CAPN2, CAPZA2, CARD19, CARF, CARMIL1, CATSPERB, CATSPERE, CBFA2T2, CBL, CCDC126, CCDC14, CCDC148, CCDC170, CCDC171, CCDC178, CCDC181, CCDC39, CCDC73, CCDC80, CCDC81, CCDC85A, CCDC91, CCM2, CCSER1, CD274, CD33, CD36, CD38, CD44, CD58, CDC14A, CDC16, CDC42BPA, CDH1, CDH13, CDH17, CDH18, CDH19, CDH4, CDK6, CDKAL1, CDYL, CELF2, CELSR1, CENATAC, CENPF, CENPP, CEP112, CEP120, CEP135, CEP164, CEP192, CEP55, CEP83, CEP85L, CEP89, CERS3, CERT1, CFAP299, CFAP47, CFAP53, CFHR2, CGNL1, CHD2, CHODL, CHRM2, CHST9, CHSY3, CLASP1, CLEC2D, CLOCK, CLSPN, CLSTN2, CLVS2, CMTM8, CNBD1, CNBD2, CNGA1, CNGB3, CNIH3, CNKSR2, CNOT1, CNOT10, CNTN1, CNTN3, CNTN4, CNTN5, CNTN6, CNTNAP2, CNTNAP4, CNTNAP5, COBLL1, COG6, COG7, COL11A1, COL12A1, COL22A1, COL24A1, COL25A1, COL28A1, COL4A6, COL5A2, COL6A5, COMMD10, CPB1, CPE, CPEB2, CPEB3, CPED1, CPM, CPNE3, CPQ, CPS1, CPVL, CRB1, CREB5, CRISPLD1, CRTAC1, CRY1, CSGALNACT1, CSMD1, CSMD3, CSNK1G1, CSTF3, CTNNA2, CTNNA3, CTNNAL1, CTNNB1, CTNND2, CTTNBP2, CUX2, CWC22, CXADR, CXorf58, CYP2C18, CYP2C19, CYP7B1, CYTH1, CYTH3, CYYR1, DAAM1, DACH2, DCAF1, DCDC1, DCHS2, DCLK1, DCLRE1C, DCUN1D1, DDAH1, DDR2, DDX50, DEFB125, DENND1A, DENND5A, DGKB, DGKI, DIAPH2, DIAPH3, DIP2A, DIPK1A, DIPK2B, DISC1, DISP1, DKK2, DLG1, DLG2, DLGAP1, DMD, DMRT1, DMXL2, DNAAF10, DNAAF4, DNAAF6, DNAH6, DNAH8, DNAI1, DNAI4, DNAI7, DNAJB6, DNAJC16, DNMT3A, DOCK3, DOCK4, DOCK5, DOCK8, DOCK9, DOK6, DPP10, DPT, DPYD, DPYS, DRC9, DSCAM, DSG2, DTNA, DTNBP1, DYNC1I1, DYNC2H1, DYNLT5, DZANK1, DZIP3, EBAG9, EBF1, ECPAS, ECSIT, EDA, EDIL3, EEF1AKMT3, EFCAB6, EFNA5, EGFL8, EGLN3, EHBP1, EIF3H, ELAC1, ELAPOR2, ELAVL3, ELMOD3, ELOC, ELP3, ELP4, EMC1, EML4, EML5, ENAH, ENOX1, ENPEP, ENPP1, ENPP2, ENPP3, ENPP4, ENTHD1, ENTREP2, EPB41L3, EPG5, EPHA3, EPHA5, EPHA6, EPS15, EPS8, ERBB4, ERC1, ERC2, ERICH6, ERLIN1, ERMP1, ERO1B, ESRRG, ETNK1, EXOC2, EXOC4, EXOC6, EXOC6B, EXT2, EYA1, EYA4, EYS, F12, FAM107B, FAM110B, FAM120C, FAM135A, FAM135B, FAM13A, FAM184B, FAM222B, FAM76A, FANCD2, FAT3, FAXC, FBN2, FBXL17, FBXL2, FBXO15, FBXO16, FBXW7, FER1L6, FERMT1, FGD3, FGF13, FGF5, FHDC1, FHIP1A, FHIP2A, FHIT, FIGN, FILIP1, FKTN, FLACC1, FMC1-LUC7L2, FNDC3A, FNDC3B, FOCAD, FOXJ3, FOXP1, FOXP2, FRAS1, FREM3, FRK, FRMD6, FRYL, FRZB, FSIP1, FSIP2, FSTL5, FTO, FYB1, GAB2, GABBR2, GABRA1, GABRA3, GABRB1, GABRB2, GABRG3, GADL1, GALK2, GALNT10, GALNT11, GALNT13, GALNT14, GALNT2, GALNT9, GALNTL6, GAREM1, GAS2L3, GAS7, GBE1, GLB1, GLCE, GLDC, GLIS3, GLS, GMPS, GNAO1, GNB4, GNE, GOLGA5, GP2, GPC5, GPC6, GPD2, GPHN, GPR156, GPR173, GPR39, GRB2, GREB1L, GREM2, GRIA1, GRIA3, GRIA4, GRID1, GRID2, GRIK2, GRIK4, GRIN2B, GRIN3A, GRM1, GRM7, GRM8, GRPR, GRXCR1, GSG1L, GSK3B, GTF2F2, GUCY2C, GULP1, HAPSTR1, HAUS6, HDAC8, HDAC9, HEATR4, HECTD1, HERC1, HERC4, HEXA, HHAT, HMCN1, HOATZ, HORMAD2, HPSE2, HS3ST2, HS3ST4, HS6ST3, HSPA14, HTR4, HTT, HYCC1, ICA1, ICOS, IFT88, IFTAP, IGFBP7, IL1RAP, IL1RAPL1, IL1RAPL2, IL22, IL26, IMMP2L, IMPA2, INPP4B, INPP5F, INSC, INSIG2, INSYN2B, INTS10, IPO5, IQCB1, IQCH, IRAK3, ITGA9, ITGB1, ITIH2, ITK, ITPR2, ITPRID1, JADE3, JAK2, JAM2, JMJD1C, KALRN, KANK4, KANSL1L, KATNBL1, KATNIP, KCNAB1, KCNB2, KCNC2, KCND2, KCNH1, KCNH7, KCNH8, KCNIP4, KCNJ16, KCNQ5, KCNU1, KDM4C, KDM5B, KHDRBS2, KIAA1217, KIF13A, KIF16B, KIF21A, KIF4A, KIFAP3, KIRREL3, KLF12, KLHL13, KLHL31, KMT2C, KPNA5, KSR2, KTN1, KYNU, L3MBTL3, L3MBTL4, LAPTM4B, LARGE1, LARP1B, LCA5L, LCORL, LDAH, LEPR, LGR5, LHFPL6, LIFR, LINGO2, LMLN, LMNB1, LPIN1, LPIN2, LPP, LRBA, LRMDA, LRP12, LRP1B, LRP6, LRRC17, LRRC4C, LRRTM3, LRRTM4, LSAMP, LUZP2, LY6K, LY75, LYPD6B, M1AP, MACROD2, MAGEA11, MAGI1, MAGI2, MALT1, MAMDC2, MAML3, MAN1A1, MAP2K5, MAP3K1, MAP3K13, MAP3K2, MAP3K5, MAP4K3, MAPK10, MAPK4, MAPKAP1, MARCHF1, MARCHF4, MARCHF5, MARCHF8, MAST2, MAST4, MATN2, MDGA2, MECOM, MED12L, MED13L, MED23, MEGF10, MEGF11, MEIS2, MET, METAP1, METTL15, METTL5, MFAP3L, MGAT4C, MINPP1, MIP, MIPOL1, MISO1, MKLN1, MKRN1, MME, MMS22L, MNAT1, MND1, MNDA, MORC1, MPP7, MPRIP, MROH2B, MRPL1, MRPL39, MRPS6, MRTFB, MS4A7, MSH3, MTMR1, MTREX, MTRR, MTX2, MUSK, MYH15, MYLK4, MYO10, MYO16, MYO1E, MYO3A, MYO3B, MYO5B, MYO5C, MYRIP, N4BP1, NAALADL2, NALCN, NALF1, NAPB, NARS2, NBAS, NBEA, NBEAL1, NBPF3, NCAM2, NCAPG2, NCK1, NCKAP5, NCMAP, NCOR1, NDUFAF2, NDUFAF6, NEBL, NEDD4, NEIL2, NEK7, NELL1, NEO1, NETO2, NFIA, NGLY1, NHS, NIM1K, NKAIN2, NKAIN3, NLGN1, NLGN4X, NLK, NLRC4, NOL4, NOTCH2, NOX5, NPAS3, NPC2, NPR3, NPSR1, NR3C1, NR3C2, NR5A2, NR6A1, NRCAM, NREP, NRG1, NRG2, NRG3, NRG4, NRIP1, NRP1, NRXN1, NRXN3, NSD3, NSMCE1, NSUN3, NT5DC1, NTNG1, NTRK3, NUF2, NUP155, NUP214, NUP62CL, NVL, NWD2, NXPE2, NYAP2, OBSCN, OPRM1, OSBPL3, OSBPL8, OTOA, OTOGL, OTUD7A, PACRG, PAFAH1B1, PAK5, PALLD, PAMR1, PANX1, PAPPA2, PAPSS1, PARD3, PARD3B, PARG, PARP12, PARP6, PARP8, PASD1, PATJ, PAXIP1, PBX1, PCCA, PCDH15, PCLO, PCM1, PCNX2, PCP4, PCSK2, PDCD4, PDE10A, PDE11A, PDE1A, PDE1C, PDE4B, PDE4D, PDE6C, PDE8A, PDIA3, PDK3, PDLIM1, PDLIM5, PDS5B, PDZRN4, PEAK1, PECR, PELI2, PELO, PGAP1, PHC3, PHF14, PHF20, PHF8, PHIP, PHKA2, PHKB, PHLDB2, PHLPP1, PHTF2, PIK3C2G, PINX1, PIP4K2A, PIP4K2B, PIP5K1B, PITPNC1, PKD1L1, PKHD1, PKHD1L1, PKN2, PLAAT5, PLAGL2, PLBD1, PLCB4, PLCG2, PLCL1, PLCXD2, PLCXD3, PLD1, PLD5, PLEKHA5, PLEKHA6, PLEKHA7, PLEKHH2, PLG, PLPPR1, PLRG1, PLXNA4, PNLIPRP3, PNOC, PNPLA7, PNPT1, POFUT3, POLE2, POLR1A, POLR3A, POLR3B, POM121, POP1, POU6F2, PPARG, PPARGC1B, PPIE, PPP1R14C, PPP1R9A, PPP2R2B, PPP2R3A, PPP4R3B, PRDM6, PREX2, PRIM2, PRKAG3, PRKAR1A, PRKCH, PRKD1, PRKG1, PRKG2, PRKN, PRLR, PRORP, PSD3, PSG5, PSG9, PSKH1, PSMD1, PTGIS, PTPDC1, PTPN22, PTPRA, PTPRC, PTPRD, PTPRG, PTPRM, PTPRT, PUM2, PXN, QKI, R3HCC1L, RAB2A, RAB30, RAB3GAP1, RAB3IP, RABGAP1L, RAD51B, RALA, RALGAPA1, RALGAPA2, RAP1GAP2, RAP2A, RAPGEF5, RASA2, RASAL2, RASGRF1, RASGRP3, RB1, RB1CC1, RBFOX1, RBFOX3, RBM26, RCOR1, REC114, REEP3, RELL1, REV1, RFX4, RFX6, RFX7, RGMB, RGS17, RGS5, RHBDD1, RHOH, RIC1, RIMS1, RIMS2, RLIM, RMP64, RND3, RNF111, RNF13, RNF169, RNLS, ROBO1, ROCK1, ROR1, RORA, RPH3A, RPN2, RPRD1A, RPS10-NUDT3, RPS6KC1, RSPO2, RSPO3, RSRC1, RTKN2, RTL4, RTL9, RTTN, RYBP, RYR2, RYR3, S100Z, SAGE1, SAMD3, SAMD4A, SAMTOR, SAR1B, SBF2, SCAPER, SCFD2, SCG5, SCML4, SCN7A, SDC2, SDK1, SDK2, SEC22A, SEL1L2, SEL1L3, SEMA6D, SEPTIN6, SERGEF, SERINC1, SERPINE3, SERTM2, SESN3, SETBP1, SGCD, SGCZ, SGIP1, SGMS1, SGMS2, SH3GL3, SH3KBP1, SH3RF2, SH3RF3, SHC4, SHISA6, SHPRH, SI, SIK3, SINHCAF, SIPA1L2, SKI, SLBP, SLC10A7, SLC12A2, SLC13A3, SLC14A1, SLC15A5, SLC16A12, SLC22A10, SLC24A2, SLC24A3, SLC25A21, SLC25A26, SLC26A7, SLC30A8, SLC37A3, SLC38A1, SLC39A11, SLC3A1, SLC47A1, SLC7A1, SLC7A14, SLC9A5, SLC9A9, SLC9B1, SLCO1C1, SLCO2A1, SLIT3, SMAD4, SMAGP, SMARCA1, SMARCA2, SMARCAL1, SMG6, SMURF2, SNCA, SNCAIP, SNRPB2, SNTG2, SNX13, SNX30, SNX8, SORBS2, SORCS1, SORCS2, SORCS3, SOX6, SP100, SPAG16, SPAG17, SPATA13, SPATA16, SPATA22, SPG11, SPIN1, SPIRE1, SPMIP2, SPRED1, SPRY1, SPTLC1, SPTLC2, SQOR, SRSF3, SSBP2, SSH2, ST18, ST3GAL3, ST3GAL6, ST6GAL1, ST6GALNAC3, ST6GALNAC5, ST8SIA1, ST8SIA6, STAB2, STAC, STAM2, STARD13, STARD6, STAU2, STK25, STK3, STON2, STPG2, STPG4, STRN3, STS, STUM, STX18, STX3, STXBP6, SUCLG2, SUGCT, SUPT3H, SUPT7L, SV2B, SWAP70, SWT1, SYBU, SYCP2L, SYN3, SYNPR, SYT6, SYT9, SYTL2, TAF1A, TAF4B, TANK, TBC1D4, TBC1D7, TBCD, TBCEL, TBX18, TCAIM, TCF7L2, TCOF1, TCP11L2, TDRD3, TDRD7, TECRL, TENM1, TENM2, TENM3, TENM4, TFCP2L1, TFDP2, TFPI, TG, TGFB2, TGFBR1, TGFBR3, THADA, THAP6, TIAM2, TJP2, TLK1, TLL1, TMCC1, TMEFF1, TMEFF2, TMEM117, TMEM132B, TMEM132C, TMEM132D, TMEM154, TMEM163, TMEM164, TMEM196, TMEM232, TMEM245, TMEM267, TMPRSS6, TMTC2, TNFAIP8, TNFRSF1A, TNIP3, TNS1, TNS3, TOP3A, TOX3, TP63, TPP1, TPX2, TRAF6, TRAPPC8, TRAPPC9, TRDN, TRERF1, TRHDE, TRIM34, TRIM71, TRPC5, TRPM3, TRPM6, TRPV5, TRUB1, TSBP1, TSHZ2, TTBK2, TTC27, TTLL11, TTLL4, TTN, TXK, U2AF1, UBA6, UBE2E1, UBE2E3, UBE2W, UBE3A, UBE4B, UBXN8, UCHL3, UGGT1, UGGT2, UGT3A1, ULK4, UNC5D, UNC79, UPRT, URB1, USH2A, USP33, USP34, USP40, USP42, USP47, USP9X, VAPB, VASH2, VEPH1, VGLL4, VNN1, VPS41, VPS50, VPS54, VPS8, VTA1, VTI1A, VWA8, VWC2, WAC, WARS2, WASF3, WASL, WDFY4, WDPCP, WDR17, WDR19, WDR36, WDR41, WDR44, WDR48, WDR49, WDR7, WDR70, WDR72, WDR89, WIPF3, WWC2, WWOX, WWP1, WWP2, WWTR1, XPNPEP1, XPO4, XPO7, XRCC4, XRCC5, XXYLT1, YEATS2, YLPM1, YTHDC2, YTHDF3, ZBTB20, ZBTB8A, ZBTB8B, ZC3H6, ZC3HC1, ZCCHC17, ZCCHC7, ZDHHC21, ZEB1, ZFAND3, ZFHX3, ZFHX4, ZFYVE9, ZMAT4, ZMYM4, ZNF133, ZNF169, ZNF277, ZNF280D, ZNF33A, ZNF345, ZNF365, ZNF385B, ZNF438, ZNF451, ZNF480, ZNF519, ZNF577, ZNF704, ZNF804A, ZNF827, ZNRF1, ZSCAN4, ZSWIM6

Column: mmc2.xlsx-Somatic_L1_PCR-Gene
Genes (17): ANKRD17, BEAN1, CERS3, EPHA6, KIF4A, MAP3K5, PASD1, PDLIM5, PINX1, PLRG1, PTPRG, RASGRP3, SPIRE1, TAF4B, USP33, VNN1, ZFAND3
